Gene lists read by software from the paper's tables and supplementary files (Rummagene). Names were converted to human gene symbols, whatever the organism studied; row order is not kept.

Genes (12): AR, BAP1, DNM2, ERBB3, FAT1, MTOR, NCOR2, PBRM1, PTEN, SETD2, TFEB, TP53
Column: 12894_2024_Article_1559.nxml-Table_2-VHL_gene_state

Genes (13): AR, BAP1, DNM2, ERBB3, FAT1, MTOR, NCOR2, PBRM1, PTEN, SETD2, TFEB, TP53, VHL
Column: 12894_2024_Article_1559.nxml-Table_3-Mutated_gene

Genes (82): AFF1, AFF3, APC, AR, ARID1B, ATM, ATR, AXIN2, BAP1, BCL10, BIRC3, BLM, BRCA2, BRIP1, CACNA1D, CDK12, CEBPA, CIC, CTCF, DEK, DNM2, EML4, ERBB3, FANCD2, FAT1, FAT4, FIP1L1, FUBP1, GOPC, HIF1A, HLA-A, HMCN1, HMGA1, HNF1A, HSP90AA1, IKBKB, IL7R, JAK1, KDM5A, KDR, KMT2C, KMT2D, KTN1, LIFR, MAP3K1, MSH6, MYO5A, NBN, NCOR1, NCOR2, NFE2L2, NOTCH1, NSD3, NUP98, PDE4DIP, PML, PMS2, POLE, POLQ, PPM1D, PTCH1, PTPN13, PTPRK, RHOA, RNF213, RPL22, SETD2, SF3B1, SMARCD1, SND1, SPEN, STAG2, STAT6, TCF7L2, TET2, TFEB, TGFBR2, TPR, UBR5, VHL, ZFHX3, ZNF384
Column: 12894_2024_1559_MOESM1_ESM.xlsx-Sheet1-Supplementary_Table_1_The_number_of_mutated_genes_3_in_the_PUCH-ccRCC_cohort

Genes (88): ABCA13, ADAMTS12, ADGRV1, AHNAK, AHNAK2, AKAP9, ANK2, ANK3, ARID1A, ATM, ATRX, BAP1, BAZ2B, BIRC6, BRCA2, CENPF, COL4A5, COL6A3, COL6A6, CSMD1, CSMD3, CUBN, DNAH2, DNAH3, DNAH7, DNAH9, DST, EP300, ERBB4, FAT1, FAT3, FAT4, FBN2, FLG, FREM2, GRIN2B, HIVEP1, HMCN1, KDM5C, KIAA1549L, KMT2C, KMT2D, LRP1, LRP1B, LRP2, LYST, MACF1, MED13, MTOR, MUC16, MUC17, MYCBP2, MYH4, NEB, NPHP3, PBRM1, PCDH15, PCLO, PKHD1, PKHD1L1, PRKDC, PRPF8, PTEN, RALGAPA1, RANBP2, ROCK1, ROS1, RTTN, RYR1, RYR2, RYR3, SETD2, SLITRK6, SMARCA4, SPEN, SPHKAP, STAG2, SYNE1, SYNE2, THSD7B, TP53, TRIOBP, TTN, USH2A, VHL, XIRP2, ZEB2, ZFHX4
Column: 12894_2024_1559_MOESM2_ESM.xlsx-Sheet1-Supplementary_Table_2_The_number_of_mutated_genes_8_in_the_TCGA-KIRC_cohort

Paper: PMC11312251
